Source: Rummagene, which extracts columns of genes from supplementary tables. Genes are given as human symbols even where the study used another organism, and not in the table's order.

Genes (9): AKR1B1 AKR1C1 AKR1C3 ALDH3A1 CBR3 CYP1A1 GAPDH GPX2 GSR
Column: copd-17-3001.nxml--Gene; copd-17-3001.pdf-0-Gene
Caption: according to the following primer sequences. The corresponding gene primer sequences were listed in **Table 1**  Primer Sequences InformationALDH3A1AKR1C3AKR1C1CYP1A1GPX2CBR3AKR1B1GSRGAPDH

Paper: PMC9719689
